Paper: PMC7224230
Gene lists read by software from the paper's tables and supplementary files (Rummagene). Names were converted to human gene symbols, whatever the organism studied; row order is not kept.

Column: peerj-08-8845-s001.doc-0-Gene_Symbol
Caption: network analysis. The LUT resulting network included 142 potential target genes as shown in **Table S1**  Supplemental TablesTable S1. List of 142 potential LUT-related target genesTable S2. List of 50 both LUT and DOX have genes  Click here for additional data file
Genes (139): MAPK8, CXCL8, CXCL10, SFN, HBEGF, VCAM1, CYP3A5, INSR, MMP1, FOSB, TOP1, IL13, CD40, XDH, JUNB, IL10, MDM2, FBP1, CDKN2C, CYP1B1, IL3, VAV3, HMOX1, PLK1, TP53I3, DHRS11, IL27, PKM, ACE, GCLM, ALOX5, EGR1, TP53, EGF, CSF2, EGFR, NFKBIB, NFE2L2, JUND, FGF2, MAPK10, CYP1A2, IFNB1, MMP13, NOS2, TNFSF10, IL1B, BCL2L1, CCL2, XIAP, GADD45B, RELA, CASP1, PTK2, NFKB1, TNF, GFAP, AHR, TGFB1, MAOA, SOD1, SELE, CYP1A1, ABCC1, MPO, CDH1, AKT1, ICAM1, CD40LG, BCL2, MMP9, IFNG, ABCC2, CAT, UGT1A3, NOS3, NR1D1, CASP8, BIRC2, PSCA, SLC2A3, SLC5A1, ESR1, BAX, TBK1, IL4, UGT1A1, GPR35, CCN5, MAPK1, CDK2, TYR, CHUK, MAPK9, VEGFA, TP73, CYP2C19, IL17A, CDH2, NFAT5, MAPK3, NFKBIA, ACTA2, FOS, CD74, GPX1, CASP3, CYP2C9, HIF1A, CDKN1A, CYP2E1, SLC16A1, PYCARD, CDK1, PARP1, CDKN1B, IRF3, ABCG2, ESR2, CASP9, P2RX4, GCLC, PRKCA, IL12B, JUN, TP63, SLC2A4, CCNA2, CXCL9, AGER, ABCC4, IL6, CASP7, IL5, CYP3A4, TNFAIP3, PTGS2, STAT3, CCNB1

Column: peerj-08-8845-s001.doc-1-Gene_Symbol
Genes (49): SLC2A4, IFNG, PTGS2, IL1B, BAX, NOS3, GCLC, MMP9, CYP1B1, XDH, HIF1A, ESR2, HMOX1, BCL2, CYP2E1, ACE, NOS2, SELE, PARP1, TGFB1, IL10, GCLM, MAPK3, IL4, CXCL8, CSF2, STAT3, MAOA, SOD1, EGFR, CAT, TP53, BCL2L1, PTK2, GPX1, CCL2, MAPK1, CYP1A1, CDKN1A, TNF, PRKCA, FGF2, ICAM1, VEGFA, AKT1, ESR1, NFE2L2, CASP3, IL6
